Paper: PMC9159766
Gene lists read by software from the paper's tables and supplementary files (Rummagene). Names were converted to human gene symbols, whatever the organism studied; row order is not kept.

Column: Table_3.xlsx-merge_up-ensembl_id
Caption: 10 mRNAs in the two datasets were intersected ( Supplementary Figures 1A, B and **Supplementary Table 3**)  Upregulated DE-mRNAs in both TCGA dataset and RNA sequencing dataset  Click here for additional data file
Genes (46): BAIAP2L2, CEMIP, CENPU, COL10A1, COL11A1, CYB5R2, DDX60L, DLX5, DONSON, EEF1A2, FNDC1, GEN1, GLDC, GSTA2, H1-3, H2BC6, HOXB8, IDO1, IFI44, IGF2, IRF7, KCP, MLLT11, MUC3A, MYL11, MYLK4, NFE2L3, PARP14, PPM1N, PXYLP1, RAB3IP, RSAD2, SLC15A1, SLFN13, SMYD2, SPRN, SPRR1B, TAP1, TAP2, TCN1, TNFRSF25, TTR, WDR72, XAF1, ZNF525, ZNF675

Column: Table_3.xlsx-merge_up-gene_name
Genes (46): BAIAP2L2, CEMIP, CENPU, COL10A1, COL11A1, CYB5R2, DDX60L, DLX5, DONSON, EEF1A2, FNDC1, GEN1, GLDC, GSTA2, H1-3, HOXB8, IDO1, IFI44, IGF2, IRF7, KCP, MLLT11, MUC3A, MYL11, MYLK4, NFE2L3, PARP14, PPM1N, PXYLP1, RAB3IP, RSAD2, SLC15A1, SLFN13, SMYD2, SPRN, SPRR1B, TAP1, TAP2, TCN1, TNFRSF25, TTR, WDR72, XAF1, ZNF117, ZNF525, ZNF675
